Gene lists read by software from the paper's tables and supplementary files (Rummagene). Names were converted to human gene symbols, whatever the organism studied; row order is not kept.

Genes (158): AAAS ABCE1 ADAR ARIH1 B2M BST2 CAMK2D CAMK2G CD44 CIITA EGR1 EIF2AK2 EIF4A1 EIF4A2 EIF4A3 EIF4E EIF4E2 EIF4E3 EIF4G1 EIF4G2 EIF4G3 FCGR1A FLNA FLNB GBP1 GBP2 GBP3 GBP4 GBP5 HERC5 HLA-A HLA-B HLA-C HLA-DPA1 HLA-DPB1 HLA-DQA1 HLA-DQA2 HLA-DQB1 HLA-DRA HLA-DRB1 HLA-DRB5 HLA-E HLA-F HLA-G ICAM1 IFI30 IFI35 IFI6 IFIT1 IFIT2 IFIT3 IFIT5 IFITM1 IFITM2 IFITM3 IFNAR1 IFNAR2 IFNGR1 IFNGR2 IP6K2 IRF1 IRF2 IRF3 IRF4 IRF5 IRF7 IRF8 IRF9 ISG15 ISG20 JAK1 JAK2 KPNA1 KPNA2 KPNA3 KPNA4 KPNA5 KPNB1 MAPK3 MT2A MX1 MX2 NDC1 NEDD4 NUP107 NUP133 NUP153 NUP155 NUP160 NUP188 NUP205 NUP210 NUP214 NUP35 NUP37 NUP43 NUP50 NUP54 NUP58 NUP62 NUP85 NUP88 NUP93 NUP98 OAS1 OAS2 OAS3 OASL PDE12 PIAS1 PIN1 PLCG1 PML POM121 PPM1B PRKCD PSMB8 PTAFR PTPN1 PTPN11 PTPN2 PTPN6 RAE1 RANBP2 RIGI RNASEL RPS27A RSAD2 SAMHD1 SEC13 SEH1L SOCS3 SP100 STAT1 STAT2 SUMO1 TPR TRIM14 TRIM2 TRIM21 TRIM22 TRIM25 TRIM26 TRIM3 TRIM35 TRIM38 TRIM5 TRIM68 TRIM8 TYK2 UBA52 UBA7 UBB UBC UBE2E1 UBE2L6 UBE2N XAF1
Column: 41590_2025_2136_MOESM3_ESM.xlsx-Supplementary_table_2-Unnamed_1

Genes (46): ACSL1 AGFG1 ALCAM ANPEP ASPH ATP8B4 CACYBP CALR CD14 CD163 CD300E CES1 CLEC4D CTSB EREG FKBP4 HERPUD1 HSP90AA1 HSP90AB1 HSP90B1 HSPA1A HSPA5 HSPA8 HSPB1 HSPD1 HSPE1 HSPH1 IL1RAP IPCEF1 KLHL2 LITAF MANF MARCO PAG1 PDIA6 PIM1 PRKCA RETN SDF2L1 SH3BP5 SLC2A3 SLC39A8 SNTB1 SOD2 STEAP4 TMEM176A
Column: 41590_2025_2136_MOESM3_ESM.xlsx-Supplementary_table_5-Supplementary_Table_5_Top_NMF_Identified_Genes_Contributing_to_i-Mono_Inflammatory_T_cell_NCM-Enriched_and_IFN-I_Gene_Programs

Genes (73): ABCC1 AFF1 AOAH ARID5B ASCC3 ATP10A BACH2 BAZ1A CAMKMT CCR7 CERS6 CLEC2B CMTM8 DDX60 DDX60L DISC1 EIF2AK2 EIF4G3 EML4 EPSTI1 ETV6 FNDC3B FUT8 GBP1 GBP2 GBP4 GBP5 GMDS GPR155 GZMB HDAC4 HIF1A IFI16 IFI44L IFI6 IFITM2 IKZF1 IRF1 ISG15 ITGA6 ITK KLRD1 MBNL1 MCTP2 MT2A MTHFD1L MX1 MX2 NLRC5 PDK1 PLAC8 PRF1 PRKCA RAPGEF6 RASGRF2 SCFD2 SDK1 SELL SFMBT2 SNTB1 SOD2 SP100 SP110 SPON2 STAT1 SYNE2 TAF4B TCF12 TRIM22 UBASH3B UBE2E2 XAF1 ZEB2
Column: 41590_2025_2136_MOESM3_ESM.xlsx-Supplementary_table_5-Unnamed_1

Genes (38): A2ML1 ADD2 CDKN1C CKB CROCC2 CYP4F22 FCGR3A FCGR3B FIBCD1 HES1 HES4 IL21R ITLN1 KIF5C KNDC1 L1TD1 LYPD1 LYPD2 NAALAD2 NACAD P2RY10 PDE8B PLPPR4 PPM1N PPP1R17 PTP4A3 PTPN13 RHOC SCGB3A1 SEMA3A SFTPD SH2D1B SLC5A10 SYT17 SYTL5 VMO1 ZBTB7C ZPLD1
Column: 41590_2025_2136_MOESM3_ESM.xlsx-Supplementary_table_5-Unnamed_2

Genes (33): APOL6 CCL8 CMPK2 DDX60 EIF2AK2 EPSTI1 GBP5 HERC5 HERC6 IFI44 IFI44L IFI6 IFIT1 IFIT2 IFIT3 ISG15 MX1 MX2 OAS2 OAS3 OASL OTOF PARP14 PARP9 PDGFRL RIGI RSAD2 SAMD9 SAMD9L SIGLEC1 STAT1 TRIM22 XAF1
Column: 41590_2025_2136_MOESM3_ESM.xlsx-Supplementary_table_5-Unnamed_3

Paper: PMC12043512
